Gene lists read by software from the paper's tables and supplementary files (Rummagene). Names were converted to human gene symbols, whatever the organism studied; row order is not kept.

Genes (6): COL11A1 COMP INHBA INHBB SHC3 THBS4
Column: WRR-33-0-s001.docx-0-Gene_Symbol

Genes (10): COL1A1 COL3A1 COL4A1 ELN HAS1 HYAL1 IVL KRT10 MMP14 MMP2
Column: WRR-33-0-s001.docx-1-Gene_Symbol

Paper: PMC11822215
